Source: Rummagene, which extracts columns of genes from supplementary tables. Genes are given as human symbols even where the study used another organism, and not in the table's order.

Genes (13): LHX1, POU5F1, BCL6B, ID4, FOXO1, ETV5, TBXT, ZBTB16, POU3F1, TAF4B, SOX3, DMRT1, STAT3
Column: v1.xml-Table_1-Name

Paper: PMC4043860
